Paper: PMC5064021
Source: Rummagene, which extracts columns of genes from supplementary tables. Genes are given as human symbols even where the study used another organism, and not in the table's order.

Column: ncomms13130-s2.xlsx-Common-2FC-Symbol
Caption: Supplementary Data 1Lists of genes in microarray; It is a multi-tabbed excel file
Genes (2282): AADACL3 AAK1 ABCA1 ABCA5 ABCA6 ABCA8 ABCA9 ABCB1 ABCC1 ABCC12 ABCC6 ABCG2 ABHD15 ABHD6 ABLIM1 ABTB3 ACACA ACAP1 ACAT2 ACER2 ACKR3 ACKR4 ACOD1 ACOT7 ACOX2 ACOXL ACSF2 ACSL3 ACSL6 ACTC1 ACTRT2 ACVRL1 ACY3 ACYP2 ADA ADAM15 ADAM17 ADAM18 ADAM22 ADAM33 ADAM8 ADAMTS1 ADAMTS3 ADAMTS9 ADAP2 ADCY3 ADCY9 ADGRE1 ADGRE5 ADGRG3 ADGRV1 ADI1 ADIPOQ ADORA2A ADORA2B ADORA3 ADRA1A ADRA2C ADRB1 ADRB3 ADSS1 AGAP3 AGBL4 AGO2 AGPAT3 AHNAK2 AHR AHRR AHSG AICDA AIF1 AIG1 AK5 AKAP12 AKAP13 AKIP1 AKNA ALCAM ALDH1L1 ALDH3A1 ALDOC ALOX5 ALOX5AP ALOXE3 AMDHD2 AMER2 AMPD2 AMPH AMY2A AMZ1 ANGPT4 ANGPTL4 ANK3 ANKH ANKK1 ANKLE1 ANKRD1 ANKRD12 ANKRD13B ANKRD16 ANKRD29 ANKRD33B ANKRD34A ANKRD42 ANKRD7 ANKS1B ANTXR1 AP1B1 AP1S3 AP3S1 APC APCDD1 APH1B APOA2 APOBR APOL6 AQP3 AQP5 ARAP2 ARAP3 ARB2A ARFGEF3 ARG1 ARHGAP15 ARHGAP17 ARHGAP19 ARHGAP22 ARHGAP27 ARHGAP4 ARHGDIB ARHGEF10L ARHGEF15 ARHGEF3 ARHGEF33 ARHGEF39 ARHGEF7 ARID3A ARID4B ARID5B ARL5C ARMC2 ARMCX3 ARRDC3 ARSI ASAP2 ASB1 ASB10 ASB4 ASCL2 ASF1B ASGR2 ASNS ASPA ASPDH ASPH ASPM ASPNAT ASTL ATG12 ATG16L1 ATG7 ATL1 ATOH7 ATP13A4 ATP1B3 ATP2A3 ATP2B3 ATP2B4 ATP6V1C1 ATP6V1C2 ATP8A1 ATP8B3 ATP8B4 ATP9A ATXN7 AUNIP AURKB AVIL AVPR2 AXIN2 AZI2 AZIN1 B3GAT1 B4GALNT2 B4GALT4 B4GALT6 BABAM2 BACE2 BACH2 BARD1 BATF3 BBS1 BCAM BCL11A BCL2L14 BCL7A BDH1 BDH2 BEX3 BFSP1 BGLAP BHMT BICC1 BICD1 BIN2 BIRC7 BMP2 BMP5 BMP7 BORCS6 BPI BPIFB6 BPIFC BRI3 BST1 BTBD17 BTBD8 BTG4 BTN1A1 BTNL2 C11orf71 C1QA C1QB C1QC C1S C1orf162 C1orf54 C22orf15 C22orf23 C2CD5 C3AR1 C4orf33 C4orf36 C5AR1 C6 C7 C9orf152 C9orf78 CA12 CA6 CABIN1 CABP4 CABP5 CACNA1C CACNA1D CACNA1F CACNG8 CADM1 CADM2 CADM3 CADPS2 CAGE1 CALCR CALHM2 CALHM4 CALML3 CAMK1D CAMK2N2 CAMP CAND2 CAPN5 CAPN9 CAPRIN1 CAPZA1 CARD14 CASK CASKIN1 CASP3 CASP6 CASS4 CASTOR1 CASZ1 CAT CATSPER1 CATSPERE CBFA2T3 CBLN1 CBR3 CBX8 CCBE1 CCDC110 CCDC116 CCDC122 CCDC13 CCDC149 CCDC15 CCDC158 CCDC169 CCDC172 CCDC191 CCDC34 CCDC40 CCDC60 CCDC80 CCKBR CCL11 CCL17 CCL24 CCL25 CCL3L3 CCL5 CCM2L CCN2 CCN4 CCNA2 CCNB1 CCND1 CCND3 CCNY CCR1 CCR2 CCR3 CCR5 CCRL2 CD101 CD109 CD177 CD200 CD200R1L CD209 CD226 CD27 CD274 CD276 CD28 CD300A CD300E CD300LD CD300LF CD40 CD72 CD74 CD79A CD82 CD93 CDA CDC14A CDC6 CDCA8 CDH16 CDHR5 CDK15 CDK2AP2 CDK5R1 CDK5R2 CDK5RAP2 CDKL2 CDKL3 CDKN2A CDNF CDO1 CDPF1 CEACAM1 CEACAM16 CEBPD CEBPE CELSR1 CELSR3 CENPK CENPM CEP68 CEP89 CERT1 CFAP161 CFAP43 CFAP52 CFAP69 CFAP74 CFAP97D1 CFB CFH CFLAR CFP CGN CHAC1 CHADL CHCHD2 CHCHD6 CHCHD7 CHD2 CHD3 CHI3L1 CHN1 CHN2 CHP2 CHPT1 CHRDL1 CHST1 CHST10 CHST7 CIB2 CIB3 CIDEA CIITA CIPC CIROZ CISD1 CITED1 CITED4 CKB CKLF CLCA2 CLCN7 CLDN17 CLDN20 CLDN7 CLEC10A CLEC12A CLEC12B CLEC1B CLEC4A CLEC4C CLEC4E CLEC5A CLEC6A CLIC5 CLMB CLTRN CLXN CMBL CMKLR1 CMTM8 CNPY4 CNRIP1 CNTN3 COG5 COL11A1 COL18A1 COL23A1 COL4A5 COL4A6 COLEC10 COLQ COQ9 CORO1A CORO2B CPA2 CPA3 CPB2 CPEB1 CPEB4 CPNE4 CPNE8 CPQ CPT1B CPXM1 CRACDL CRCT1 CREB3L3 CREBBP CREG2 CREM CRIPTO CRISPLD2 CRLF3 CRYGC CSAD CSF1 CSF1R CSK CSNK2A1 CSPG5 CSRNP1 CST7 CST8 CSTA CSTF2 CTNNAL1 CTNNB1 CTNND1 CTNND2 CTSA CTSC CTSG CX3CL1 CX3CR1 CXCL10 CXCR1 CXCR2 CXCR4 CXCR6 CXorf65 CYBB CYFIP2 CYP24A1 CYP27A1 CYP2J2 CYP39A1 CYP4F2 CYP4F22 CYP4V2 CYREN CYSLTR1 CYTIP CYYR1 CZIB DAB2 DACT2 DAPP1 DCAF12L2 DCC DCHS1 DCK DCLRE1B DCSTAMP DDAH1 DDHD1 DDIT4L DDR2 DDX11 DDX17 DDX4 DENND2A DENND2B DENND3 DENND4A DEPDC1B DERL3 DGAT2 DGLUCY DHODH DHRS9 DHTKD1 DIO2 DIP2C DIRAS2 DISP3 DIXDC1 DLGAP1 DLGAP5 DMD DMKN DMRT2 DMRTA2 DMTN DNA2 DNAAF19 DNAH12 DNAH2 DNAH8 DNAI3 DNAI7 DNAJB2 DNAJB6 DNAJB9 DNAJC19 DNAJC5 DNHD1 DOCK8 DOK2 DOK7 DPEP2 DPEP3 DPF1 DPPA4 DPY19L3 DPYS DPYSL2 DRD1 DRD3 DSCC1 DSG1 DSG3 DTL DTNB DTX1 DUOX2 DUSP15 DUSP2 DUSP5 DUSP9 DUT DYDC1 DYNC1I1 DYNLRB2 DYNLT2B DYRK3 DZANK1 DZIP1 E2F7 ECE2 ECHDC3 ECM1 ECRG4 ECT2L EDIL3 EDN2 EDNRB EFCAB12 EFCAB7 EFEMP1 EFR3B EGFL6 EGLN3 EHD1 EHD3 EHD4 EHF EHMT1 EID1 EID3 EIF2AK4 EIF4E2 ELAPOR1 ELAVL3 ELAVL4 ELL2 ELL3 ELOVL7 EMC1 EMP2 EMX2 ENC1 ENO2 ENPP2 ENPP6 ENTPD8 EPAS1 EPB41 EPHA10 EPHA5 EPHA6 EPHA7 EPHX1 EPHX2 EPS8 EPSTI1 ERAS ERC2 ERCC6L2 ERN1 ESCO2 ESM1 ESPL1 ESPN ESR1 ESRP1 ESYT1 ETNK2 ETS1 ETV1 ETV5 EVA1A EVI2B EXD1 EXO1 EXOC3L1 EXOC3L2 EXOC7 F13A1 F2RL2 F5 F7 FABP2 FABP3 FABP4 FABP5 FABP7 FADS2 FAH FAM110A FAM110C FAM117A FAM149A FAM161B FAM222B FAM234B FAM43A FAM50B FAM78B FAN1 FANCA FANCC FANCD2 FARP1 FASLG FAT1 FBLIM1 FBLN1 FBXL2 FBXO32 FBXO40 FBXO8 FBXW7 FCAMR FCGR1A FCGRT FCRL1 FDPS FDXACB1 FES FFAR4 FGA FGB FGD1 FGD2 FGD3 FGD4 FGF1 FGF8 FGFBP3 FGFR4 FGL2 FGR FHAD1 FHDC1 FHIP1B FHIT FHOD3 FIGNL1 FKBP5 FKTN FLNB FLT1 FLT3 FLT4 FLYWCH2 FMN1 FMO5 FN1 FN3K FNBP1 FNDC11 FNDC5 FNIP1 FNIP2 FOLR2 FOS FOSL2 FOXF1 FOXI2 FOXJ1 FOXN4 FOXQ1 FOXR1 FPR2 FRMD3 FRMD4A FRMD4B FRMD5 FRMPD4 FRS3 FRY FRYL FSD2 FSIP2 FST FTMT FUT7 FUT9 FXYD6 FYB1 FYN GAA GABRA1 GAD2 GADD45B GADD45G GAL3ST2 GALNT12 GALNT18 GAMT GAPDHS GAS7 GATA1 GATA2 GATA3 GATA4 GATM GBGT1 GBP3 GBP6 GCM1 GCNT1 GCNT2 GDA GDE1 GDF11 GDF15 GDF3 GDF7 GDPD1 GDPD2 GEM GFAP GFI1 GFI1B GFPT2 GFRA2 GGT5 GIMAP1 GIMAP1-GIMAP5 GIMAP4 GIMAP6 GIMAP8 GINS2 GIPC2 GIT2 GJB2 GK GLCE GLDN GLRX GLS2 GLTPD2 GLUL GLYCTK GMFG GNA12 GNA13 GNAO1 GNAS GNAT3 GNB4 GNB5 GNG3 GNG8 GNS GOLGA7B GOLGB1 GP6 GPC1 GPC2 GPC4 GPCPD1 GPD1 GPM6B GPNMB GPR137B GPR139 GPR155 GPR156 GPR162 GPR18 GPR25 GPR27 GPR31 GPR34 GPR35 GPR39 GPR65 GPR84 GPR85 GPRC5B GPRC5C GPRIN1 GPRIN3 GPX2 GRAP2 GREB1 GREM2 GRHL1 GRIN1 GRM4 GRM8 GSDMC GSG1 GSTM4 GSTM5 GSTO2 GSTP1 GTF2A1 GXYLT2 GYG1 GZMK H2AC6 H2AC7 H2BC18 H2BC5 H4C3 HAP1 HAPLN3 HBE1 HCAR2 HCN3 HDAC7 HDAC9 HDC HDGFL3 HDHD2 HEATR5A HEBP1 HEBP2 HECW1 HEG1 HES2 HFE HHEX HILPDA HIVEP3 HK1 HK3 HLA-A HLA-DMA HLA-DMB HLA-DOA HLA-DQA1 HLA-DQB1 HLA-DRB5 HLCS HLX HORMAD1 HOXA1 HOXD13 HP HPCA HPGD HR HROB HSD17B1 HSD17B13 HSD17B2 HSD17B7 HSF4 HTR1D HTR2A HTR3A HTR7 HTRA1 HUS1B HVCN1 HYAL1 HYAL3 HYCC2 IBSP ICA1 ICAM2 ICAM5 IER5L IFI16 IFI44 IFIT3 IFNA4 IFNL3 IFRD1 IFT74 IGF1 IGFBP3 IGFBP4 IGFBP6 IGFLR1 IGLON5 IGSF11 IGSF6 IGSF9 IKZF2 IL10 IL10RA IL15RA IL16 IL17B IL18R1 IL18RAP IL1A IL1B IL1R1 IL21R IL24 IL27RA IL2RB IL31RA IL33R IL38 IL40 IL4I1 IL6 IL7 IL7R IL9R IMPA2 IMPACT INCA1 INHBA INMT INS INSM1 INSRR INTS15 INTU IPCEF1 IPMK IPO5 IQCC IQCK IQGAP2 IQGAP3 IQSEC1 IQUB IRAG2 IRAK2 IRF6 IRX6 ITGA1 ITGA11 ITGA3 ITGA6 ITGA8 ITGAM ITGB3 ITGB3BP ITGB7 ITGB8 ITIH5 ITK ITPK1 ITPRIPL1 ITSN1 IVNS1ABP JADE3 JAM2 JAML JARID2 JCHAIN KASH5 KAT2A KAZN KBTBD11 KBTBD12 KCNA3 KCNA4 KCNAB1 KCNAB3 KCNF1 KCNJ10 KCNJ11 KCNJ3 KCNJ4 KCNK13 KCNMB1 KCNMB4 KCNN4 KCNQ1 KCNT1 KCTD12 KCTD19 KDM2B KDM5B KDR KIAA1217 KIAA1328 KIAA1549L KIF11 KIF15 KIF18B KIF1A KIF1C KIF2C KIF5A KIT KLF11 KLF2 KLHL12 KLHL13 KLHL15 KLHL22 KLHL38 KLK12 KLK3 KLK8 KLRB1 KMO KMT2A KMT2E KMT5A KNDC1 KNG1 KNOP1 KNTC1 KPNA7 KREMEN1 KRT7 KRT71 KRT80 KRT82 KRTAP1-3 KRTAP10-7 KRTAP13-2 KRTAP20-2 KRTAP4-9 KSR2 KYNU L3HYPDH L3MBTL1 L3MBTL3 LACC1 LAMA2 LANCL3 LAPTM4A LAPTM4B LAT LBH LCA5 LCE1E LCK LCN2 LCN9 LCORL LCP1 LCP2 LDHB LDHD LGALS3BP LGALS4 LGI4 LHFPL2 LHX2 LIFR LIG1 LILRB3 LIM2 LIN7B LIPH LIPI LIPM LIPN LIPT2 LMBR1 LMNTD1 LMO1 LMOD1 LMTK2 LOXL4 LPCAT2 LPL LRBA LRFN4 LRG1 LRMDA LRP12 LRP3 LRP6 LRP8 LRR1 LRRC10 LRRC14B LRRC2 LRRC25 LRRC27 LRRC39 LRRC40 LRRC71 LRRC73 LRRD1 LRRFIP1 LRRK2 LRSAM1 LSM14A LSP1 LSR LTB4R LTF LURAP1 LUZP1 LY75 LY86 LYRM7 LZTS1 MAB21L3 MACROD2 MAF MAFF MAGEE1 MAK MALT1 MAMDC2 MAN2A2 MANEAL MAP2 MAP2K6 MAP3K10 MAP3K12 MAP3K5 MAP3K6 MAP4K1 MAP7 MAP9 MAPK8 MARCHF1 MARCHF2 MARCHF3 MARVELD2 MARVELD3 MAS1 MASP2 MAST1 MAST4 MASTL MATK MB21D2 MBOAT2 MC3R MCC MCM10 MCOLN1 MCOLN3 MCTP1 MCU MCUB MDK MED13 MEF2A MEF2C MEFV MEIG1 MEP1A MEST METTL25 METTL5 MEX3B MFGE8 MFSD2A MGAM MGLL MICAL1 MICAL2 MICALL2 MICB MICU1 MID1 MIDN MIGA1 MINDY4 MISP MKI67 MKRN3 MLLT3 MLPH MLXIPL MMD MMP13 MMP16 MMP19 MMP27 MMP28 MMP8 MMP9 MMRN2 MMS22L MN1 MOGAT2 MORN2 MORN3 MPG MPO MPP4 MPPED1 MPPED2 MPST MPV17L MPZL1 MPZL3 MRAP MRAP2 MRAS MRC1 MREG MRGPRE MRGPRF MRGPRG MRGPRX3 MRPL20 MRPS14 MS4A3 MS4A4A MS4A8 MSH3 MSR1 MST1R MTCL1 MTHFD2 MTHFR MTMR11 MTUS1 MTX3 MUC3A MUSK MXD3 MXD4 MXI1 MYB MYC MYH15 MYH3 MYH8 MYH9 MYL10 MYO15A MYO18B MYO19 MYO5A MYO5B MYOM1 MYOM3 MYOZ1 MYT1L MZB1 N4BP1 N4BP2L2 NAA11 NABP1 NAGPA NALCN NANOS1 NAT9 NAV1 NCALD NCAN NCAPG NCF1 NCKAP5L NCOR2 NCS1 NDC80 NDRG1 NDRG2 NDST1 NDST3 NDUFAF5 NECTIN1 NEFH NEIL2 NEIL3 NEMP2 NEURL1 NEURL1B NEURL3 NEUROD1 NFATC2 NFKBIB NFKBIE NGEF NHERF2 NHLH1 NHSL3 NIBAN1 NIPAL1 NIPAL3 NKAIN2 NKAIN4 NKD1 NKX3-2 NKX6-2 NLRP1 NLRP10 NLRP3 NNMT NOS2 NOTCH1 NPAS4 NPC1 NPHP3 NPM2 NPNT NPR3 NPY NR2F1 NR4A1 NR4A2 NR6A1 NRCAM NRG2 NRG4 NSG1 NSL1 NTAQ1 NTN1 NTS NTSR1 NUDT15 NUDT17 NUF2 NUP42 NUP93 NUSAP1 NWD2 NXN NXPH4 OAS2 OAS3 OCIAD2 OCRL OCSTAMP ODAD4 OGA OGT OLFM1 OMG OMP OPN1LW OPTN OR10G2 OR11H6 OR13J1 OR2AK2 OR2B6 OR2D3 OR2T4 OR2Y1 OR4D1 OR52A5 OR52E8 OR52K2 OR5AS1 OR5B17 OR5B21 OR5D14 OR5I1 OR5V1 OR6C68 OR6N1 OR7D4 OR8B4 OR8I2 OR9Q1 ORAI1 OSBPL3 OSGIN1 OTOA OVGP1 P2RX3 P2RY10 P2RY12 P2RY14 P2RY2 P2RY6 P3H2 P3H3 PABPC1L PACRG PACSIN3 PADI4 PAG1 PAIP2B PAK1 PAK5 PALD1 PALLD PALMD PANX2 PAPOLB PAPSS2 PAQR9 PARD3 PARP9 PARVG PATJ PATL2 PAX2 PBK PBRM1 PBX1 PCDH1 PCDH15 PCDH20 PCDH7 PCDHAC2 PCDHB11 PCDHB16 PCDHGA1 PCK1 PCLAF PCNA PCP4 PCSK1N PCSK6 PCYT1A PDCD1LG2 PDE1C PDE3B PDE4B PDE4DIP PDE6B PDE7B PDGFB PDGFC PDHX PDIK1L PDLIM4 PDPN PDZD4 PDZK1 PEA15 PEAK1 PELI3 PENK PER2 PER3 PF4 PFKFB4 PFN2 PGBD1 PGLYRP1 PGM5 PGR PHACTR1 PHC3 PHF11 PHGDH PHKA2 PHLDB3 PHLPP2 PHYHIP PI16 PIANP PIBF1 PICALM PID1 PIF1 PIGZ PIH1D2 PIK3CD PIK3R5 PIK3R6 PILRA PILRB PIWIL2 PJVK PKD1L2 PKDCC PKIB PLA2G2D PLA2G3 PLA2G6 PLAAT5 PLCB2 PLCB4 PLCXD2 PLD3 PLD4 PLD5 PLEK PLEKHA4 PLEKHA5 PLEKHG3 PLEKHG5 PLEKHN1 PLEKHO2 PLP1 PLPBP PLPP3 PLPPR3 PLPPR4 PLS1 PLTP PLXDC2 PLXNA2 PLXNA3 PLXNB3 PMEPA1 PNLIP PNP PNPLA1 PNPLA2 PNPLA3 PNPLA7 POGK POLE POP5 POT1 POU2F3 POU5F2 PPARGC1A PPFIA2 PPFIBP2 PPM1H PPM1J PPM1L PPP1R13B PPP1R1A PPP1R21 PPP1R37 PPP1R3C PPP1R3F PPP1R3G PPP3CC PPWD1 PRAM1 PRC1 PRDM1 PRDM13 PRELID3A PRICKLE4 PRKAA2 PRKAR1B PRKCD PRKCH PRKG1 PRKG2 PRM3 PROSER2 PRR15 PRR18 PRRG1 PRRX2 PRSS21 PRSS54 PRUNE2 PSD3 PSEN2 PSMB9 PSMD8 PSME3 PTCH1 PTCHD1 PTCHD4 PTF1A PTGER2 PTGES PTGES3L PTGIR PTGS1 PTK2 PTPN13 PTPN21 PTPN22 PTPN5 PTPN7 PTPRE PTPRG PTPRJ PTPRN PTPRO PTPRS PTRH1 PTRHD1 PTX3 PWWP3B PYCR1 QPCT QRFP RAB11FIP4 RAB11FIP5 RAB20 RAB30 RAB34 RAB39A RAB3B RAB3GAP2 RAB44 RAB9A RABGGTB RAC1 RAD51 RAD51AP1 RAD51B RAD54B RAI14 RALGDS RALGPS2 RAMP1 RANBP17 RAP2A RAPGEF3 RAPGEF6 RAPH1 RARB RARG RARRES1 RARRES2 RASA1 RASAL1 RASD2 RASGEF1A RASGRP1 RASGRP3 RASGRP4 RASSF2 RAVER2 RBFA RBM11 RBP4 RBPJ RBPMS RBPMS2 RCBTB1 RCSD1 RDH16 RETN RETREG1 RFC2 RFX7 RGCC RGL1 RGS1 RGS12 RGS14 RGS2 RHOB RHOBTB1 RHOV RIIAD1 RILP RILPL1 RILPL2 RIMS3 RIN3 RLBP1 RMI2 RNASE2 RNASE6 RNASEK RNF112 RNF144B RNF150 RNF157 RNF32 RNF43 RNFT2 RNPC3 ROBO1 ROBO2 RORA RORB RPH3AL RPS15A RPS6KA2 RPUSD2 RRAGD RRM2B RSPH1 RSPH9 RSPRY1 RTKN RTL5 RTL8C RTL9 RTN1 RTN4RL1 RUFY2 RUFY4 RUNDC3B RUNX3 RWDD3 RXYLT1 RYR1 S100A1 S100A4 S100A8 S100A9 S100PBP S1PR1 SAG SAMD15 SAMD8 SAMTOR SARDH SAXO1 SC5D SCAMP3 SCAMP5 SCD SCG3 SCGB1A1 SCN1B SCN2B SCN3A SCN8A SCRN1 SCTR SCUBE1 SCUBE2 SDC1 SDK1 SDR39U1 SEC14L4 SEC16B SELENOH SELENOW SEMA3G SEMA4A SEMA6D SEPTIN11 SEPTIN14 SERINC2 SERPINA1 SERPINA12 SERPINA3 SERPINB10 SERPINB12 SERPINB8 SERPING1 SERPINI1 SESN3 SFMBT2 SFRP4 SFRP5 SFXN5 SGCA SGCD SGCG SGCZ SGK1 SGMS1 SGMS2 SH2D1B SH2D3C SH3GL3 SH3RF3 SHB SHC2 SHE SHISA9 SIDT1 SIGIRR SIPA1L1 SIPA1L2 SIRPB1 SIX5 SKA1 SKAP1 SLA2 SLAMF6 SLAMF7 SLAMF8 SLAMF9 SLC10A6 SLC12A5 SLC12A7 SLC13A3 SLC14A1 SLC16A10 SLC16A12 SLC16A6 SLC1A1 SLC1A2 SLC1A4 SLC22A17 SLC22A4 SLC24A4 SLC26A8 SLC26A9 SLC27A3 SLC27A6 SLC28A2 SLC29A1 SLC30A4 SLC31A2 SLC32A1 SLC36A1 SLC36A2 SLC37A2 SLC39A11 SLC43A1 SLC43A3 SLC44A3 SLC46A2 SLC49A3 SLC4A11 SLC4A3 SLC4A5 SLC4A7 SLC5A11 SLC5A3 SLC5A6 SLC60A2 SLC6A12 SLC6A18 SLC6A19 SLC6A8 SLC7A1 SLC7A11 SLC7A5 SLC7A8 SLCO1B3 SLCO2A1 SLCO2B1 SLCO3A1 SLFN13 SLIT1 SLPI SLURP1 SMAD3 SMCO3 SMG9 SMIM1 SMIM23 SMIM45 SMIM5 SMOC2 SMPD3 SMPDL3B SMPX SMTNL1 SMYD1 SMYD3 SMYD4 SNAI3 SNED1 SNPH SNRNP27 SNRNP35 SNX27 SNX29 SOAT2 SOCS2 SOCS3 SORBS3 SORCS1 SORL1 SOWAHA SOX12 SOX18 SOX21 SOX30 SOX7 SP110 SP140 SP5 SPACA1 SPAG1 SPARC SPATA19 SPATA31F1 SPATA31G1 SPATA4 SPATC1 SPC24 SPEF2 SPIB SPMIP2 SPN SPP1 SPRED1 SPRED2 SPSB4 SPTA1 SPTBN2 SPTBN4 SPTBN5 SRD5A2 SRGAP2 SRMS SSBP1 SSBP2 SSR1 ST14 ST6GAL2 ST8SIA1 ST8SIA6 STAB1 STAB2 STAC2 STAC3 STAP1 STAU2 STC2 STIL STK11IP STK26 STK33 STK38L STON2 STOX2 STRBP STT3B STUM STX11 STX3 STXBP5L STXBP6 SULF2 SUSD3 SUSD5 SV2A SVIL SYCP3 SYN1 SYNE1 SYNE2 SYNGR1 SYNJ2 SYNJ2BP SYNPO2L SYT3 SYTL3 SYTL4 TACC1 TACC2 TACSTD2 TAFA1 TAFA5 TAL2 TANC1 TANC2 TAPBPL TAPT1 TARDBP TARM1 TAS2R3 TAX1BP1 TBC1D1 TBC1D16 TBC1D2 TBC1D20 TBC1D2B TBC1D30 TBC1D31 TBC1D4 TBCK TBX19 TBX21 TBX6 TBXAS1 TCAF1 TCAF2 TCEA3 TCEAL5 TCEAL7 TCEAL9 TCEANC TCF20 TCF24 TCP11 TCP11X2 TDRD6 TDRP TECPR1 TEKT1 TEKT5 TEKTIP1 TENM3 TENM4 TENT5A TENT5C TES TESMIN TEX14 TF TFAP2A TFPI TGFBI TGFBR1 TGIF2 TGM1 TGM3 THBS4 THEMIS2 THRB THSD1 THSD7A TIAM1 TICRR TIFAB TIMELESS TIPARP TIPE1 TIPE3 TK1 TLE2 TLE3 TLE6 TLR1 TLR4 TLR8 TM4SF5 TM6SF1 TMC2 TMC5 TMCO5A TMED5 TMEFF1 TMEM108 TMEM116 TMEM121 TMEM132D TMEM140 TMEM150A TMEM150B TMEM154 TMEM165 TMEM171 TMEM176A TMEM176B TMEM178A TMEM202 TMEM231 TMEM245 TMEM263 TMEM267 TMEM273 TMEM37 TMEM41B TMEM61 TMEM63C TMEM65 TMEM74B TMEM82 TMEM86B TMEM87A TMEM8B TMEM91 TMOD1 TMPO TMPRSS3 TNFRSF11A TNFRSF17 TNFRSF18 TNFRSF19 TNFRSF25 TNFRSF9 TNFSF10 TNFSF14 TNFSF15 TNFSF18 TNFSF8 TNIP1 TNKS TNNI2 TNNT1 TNS1 TNS4 TNXB TOM1 TOP2A TOP3A TP63 TPBGL TPH2 TPST1 TRAF1 TRAF3IP3 TRAF5 TRAPPC1 TRDN TREML2 TRERF1 TREX1 TRIB1 TRIB2 TRIB3 TRIM47 TRIM5 TRIM71 TRIOBP TRMT10A TRO TRPC4 TRPC7 TRPM2 TRPM3 TRPM6 TRPT1 TRPV4 TRRAP TSLP TSNAXIP1 TSPAN13 TSPAN17 TSPAN2 TSPAN3 TSPAN33 TSPAN5 TSPAN7 TSSK3 TSSK6 TST TTBK1 TTC16 TTC39A TTC39B TTLL11 TTLL7 TTLL9 TTN TTPAL TUBA8 TUBB1 TUFT1 TUSC1 TVP23A TWF2 TWIST1 TXNDC11 TXNIP TXNRD2 TXNRD3 UBASH3B UBD UBE2O UBQLNL UBXN11 UCHL3 UCP2 UHRF1 UMOD UNC5B UNC5C UNC93A UNKL URAD USH1C VAMP4 VASH2 VAT1 VDR VEGFB VEPH1 VGLL2 VGLL4 VIPR1 VIPR2 VPREB1 VSIG4 VSIR VSTM2A VWA3B VWA8 VWDE VWF WBP2 WDCP WDFY1 WDFY2 WDR31 WDR38 WDR64 WDR7 WDR72 WEE1 WHRN WIPF3 WNK2 WNT7A WNT9A WRNIP1 WTIP WWC1 XYLB XYLT2 YIPF7 ZAN ZAP70 ZBTB1 ZBTB10 ZBTB32 ZCCHC2 ZCCHC24 ZDHHC14 ZEB2 ZFAND2A ZFAND4 ZFHX4 ZFP36L1 ZFP90 ZFP92 ZFPM1 ZFYVE26 ZFYVE28 ZKSCAN7 ZMAT4 ZNF14 ZNF174 ZNF184 ZNF274 ZNF286A ZNF385C ZNF395 ZNF423 ZNF462 ZNF467 ZNF469 ZNF473 ZNF496 ZNF503 ZNF507 ZNF559-ZNF177 ZNF641 ZNF646 ZNF655 ZNF667 ZNF704 ZNF705A ZNF710 ZNF76 ZNF791 ZNF879 ZNRF1 ZNRF2 ZRANB3 ZSCAN18 ZSWIM5 ZYX

Column: ncomms13130-s2.xlsx-LXR_targeted_geneset-Symbol
Caption: Supplementary Data 1Lists of genes in microarray; It is a multi-tabbed excel file
Genes (32): ABCA1 ACACA ACSL3 AQP3 CCL3L3 CCL5 CCR2 CCR5 CD40 CLEC4E CSF1 CXCL10 FGF1 FLT1 FLT4 GGT5 HLA-DOA IL10 IL1B IL6 LPL NLRP3 NOS2 NPC1 PLTP PPARGC1A PTGES RUNX3 SCD SP110 TLR4 TRPC4
